Source: Rummagene, which extracts columns of genes from supplementary tables. Genes are given as human symbols even where the study used another organism, and not in the table's order.

Genes (5): STAT6 GATA3 ITGA5 CD163 GAPDH
Column: 12885_2021_7996_MOESM1_ESM.docx-1-Additional_file_1_Table_S2_The_information_of_antibody_for_western_blot
Caption: immunoreactivity to proteins. The density grading of intensity was analyzed as follows: 0:no staining, **1**  Additional file 1 : Table S1. The information of antibody for immunohistochemistry. Table S2. The information of antibody for western blot

Genes (32): IL13 CD2 KIR3DL2 CD3E STIM1 LAG3 IRF5 VSIG4 CTLA4 CD68 CD8B CCR7 STAT5A HLA-DQB1 STAT4 MS4A4A CCR8 STAT6 HLA-DPA1 KIR2DL4 IL17A CD79A KIR2DS4 KIR2DL3 GZMB IL10 KIR3DL1 STAT1 IL21 KIR3DL3 STAT5B HLA-DRA
Column: 12885_2021_Article_7996.nxml--Description
Caption: CD8+ T cells, general T cells, different functional T cells, B cells, monocytes, TAMs, M**1**  Correlation analysis between ITGA5 and markers of immune cells in TIMER databaseCorCD8+ T cellCD8BT cell (general)CD3ECD2B cellCD79AMonocyteCD115 (CSF1R)TAMCD68IL10M1 MacrophageIRF5COX2(PTGS2)M2 MacrophageVSIG4MS4A4ANeutrophilsCD11b (ITGAM)CCR7Natural killer cellKIR2DL3KIR2DL4KIR3DL1KIR3DL2KIR3DL3KIR2DS4Dendritic cellHLA-DQB1HLA-DRAHLA-DPA1BDCA-1(CD1C)BDCA-4(NRP1)CD11c (ITGAX)Th1STAT4STAT1IFN-γ (IFNG)TNF-α (TNF)Th2STAT6STAT5AIL13TfhIL21Th17IL17ATregCCR8STAT5BTGFβ (TGFB1)T cell exhaustionCTLA4LAG3TIM-3 (HAVCR2)GZMB

Paper: PMC7953822
